Paper: PMC12479364 (part 4 of 4)
Gene lists read by software from the paper's tables and supplementary files (Rummagene). Names were converted to human gene symbols, whatever the organism studied; row order is not kept.

Column: 41590_2025_2258_MOESM2_ESM.xlsx-3_XY_genes-Unnamed_10
Genes (95): AAK1, AIF1, ANXA1, CCR6, CCR7, CD22, CD48, CD55, CD74, CD83, CORO1B, CYBB, EEF1B2, EMP3, FKBP11, FLOT1, FLT3LG, FOSB, FXYD7, GBP1, GCSAM, GPR171, HDGFL3, HLA-DMB, HLA-DPA1, HLA-DPB1, HLA-DQA1, HLA-DQB1, HLA-DRA, HLA-DRB1, HLA-DRB5, IER2, IFI30, IL7R, JUN, KLF2, LDHB, MAF, MS4A1, MYADM, MYO1F, NCF1, PDCD1, PLAC8, RASD1, RASGRP2, RCAN3, RPL10, RPL10A, RPL11, RPL13, RPL14, RPL21, RPL23A, RPL27A, RPL3, RPL30, RPL32, RPL34, RPL35, RPL36A, RPL38, RPL39, RPL9, RPLP2, RPS12, RPS13, RPS14, RPS15A, RPS19, RPS20, RPS21, RPS25, RPS27, RPS27A, RPS28, RPS29, RPS3, RPS3A, RPS6, SCML1, SCML4, SMIM14, SWAP70, SYTL3, TAF4B, TGFB1, TIGIT, TNFRSF13C, TOX2, TPT1, TRABD2A, VIM, ZFP36L2, ZNF652

Column: 41590_2025_2258_MOESM2_ESM.xlsx-3_XY_genes-Unnamed_11
Genes (94): AGO2, AIM2, ANKRD11, ANTXR2, ARID5B, ATF4, ATP1A1, ATP1B3, B3GNT5, BACH2, BBC3, BCAT1, BCL2A1, BICDL1, CARS1, CBX6, CD44, CDKN1A, CHAC1, CHD2, CLDND1, CLEC2B, CMSS1, CNIH1, CREBRF, CREM, CRY1, CSGALNACT2, CYSTM1, DDIT3, DUSP4, DUSP5, EIF1, EIF2AK3, EIF2S2, EPRS1, EZR, FAM107B, FAM241A, FOXP1, GABARAPL1, GADD45A, GEM, GK, GLS, GNG4, HDAC5, HES4, IARS1, ICOSLG, JAK1, JAZF1, KDM6B, LMNA, LRRC8C, MAP4K5, MFHAS1, MRPS6, MT1F, MT1G, MT2A, MTHFD2, NAMPT, NFE2L2, NFKB1, NR3C1, PGAP1, PHLDA1, PIM3, PMEPA1, PRNP, PSAT1, REL, RELB, SERINC3, SHMT2, SLC1A5, SLC3A2, SLC7A1, SLC7A5, SNX9, STX11, TAGLN2, TARS1, TES, TNFRSF12A, TRAT1, TRPV3, TUBB2A, TUBB4B, WHAMM, YARS1, ZFP36L1, ZNF267

Column: 41590_2025_2258_MOESM2_ESM.xlsx-3_XY_genes-Unnamed_12
Genes (98): ACTB, ACTG1, ARPC1B, ATP5F1E, ATP5MG, BBLN, BTF3, CD48, CD52, COMMD6, CORO1B, COX7C, EEF1A1, EEF1B2, EEF1G, FAU, GAPDH, HINT1, HSPA1A, IFITM1, KLRB1, LTB, NACA, OST4, PFDN5, RACK1, RPL10, RPL10A, RPL11, RPL12, RPL13, RPL13A, RPL14, RPL15, RPL17, RPL18, RPL18A, RPL19, RPL21, RPL22, RPL23A, RPL24, RPL26, RPL27, RPL27A, RPL28, RPL29, RPL3, RPL30, RPL32, RPL34, RPL35, RPL35A, RPL36, RPL36A, RPL37, RPL37A, RPL38, RPL39, RPL41, RPL5, RPL6, RPL7, RPL7A, RPL8, RPL9, RPLP0, RPLP1, RPS10, RPS12, RPS13, RPS14, RPS15, RPS15A, RPS19, RPS2, RPS21, RPS23, RPS24, RPS25, RPS26, RPS27, RPS27A, RPS28, RPS29, RPS3, RPS3A, RPS5, RPS6, RPS7, RPS8, RPS9, RPSA, S100A4, SH3BGRL3, SLC25A6, SSR2, UBA52
